Source: Rummagene, which extracts columns of genes from supplementary tables. Genes are given as human symbols even where the study used another organism, and not in the table's order.

Genes (7): CYP1A2, CYP2B6, CYP2C19, CYP2C9, CYP2D6, CYP2E1, CYP3A4
Column: CTS-18-e70342.nxml-TABLE_2-Unnamed_0

Paper: PMC12454681
